Paper: PMC8719596
Source: Rummagene, which extracts columns of genes from supplementary tables. Genes are given as human symbols even where the study used another organism, and not in the table's order.

Column: Data_Sheet_1.xlsx-ST1-Unnamed_1
Caption: genes were finally pinpointed and 6 of them existed in both two omics levels (**Supplementary Tables 1, 2**)  Click here for additional data file
Genes (30): ABHD17C, ASAH1, CCT2, CDKN1A, CEP68, CFAP410, COG5, CPEB4, GSDMB, HNRNPA0, IKZF3, IL6R, KDM1B, KDM3B, LRIG1, NCF1, NRBF2, ORMDL3, PCCB, PCM1, PGAP3, PPFIA4, RPL3L, RUFY3, SPATS2L, SYNE2, TNFSF13, USP36, VPS37B, WIPF1

Column: Data_Sheet_1.xlsx-ST2-Unnamed_1
Caption: genes were finally pinpointed and 6 of them existed in both two omics levels (**Supplementary Tables 1, 2**)  Click here for additional data file
Genes (71): ADORA1, ARHGAP10, CAND2, CASZ1, CAV1, CAV2, CCDC134, CCT2, CDC25C, CDKN1A, CEP68, CEP85L, CFL2, CHCHD1, CHMP3, CPEB4, CRHR1, DCST1, DPF3, EFNA3, EGR1, FBXO32, GFRA3, GMCL1, GOSR2, GSDMB, HCN4, HPS6, KANSL1, KCNH2, KCNIP2, KCNJ5, KCNN3, KDM3B, KIF20A, LRIG1, LRRC37A, MAPT, MYOG, NEURL1, NKX2-5, PGAP3, PHLDB2, PITX2, PITX3, PKD2L2, PMVK, POFUT4, PRRX1, PTK2, RAB1A, RPS2, SCN5A, SH3PXD2A, SLC6A6, SMIM8, SNRNP27, SOX5, SPATS2L, SPPL2C, SSPN, STH, SYNE2, SYNPO2L, TBX5, TES, TTC39A, TTN, USP36, ZBTB7B, ZFHX3

Column: Data_Sheet_1.xlsx-ST3-Supplementary_Table_3_Pleiotropic_associations_between_DNAm_sites_transcripts_and_AF_from_the_SMR_analyses_of_multiple_omics_data
Caption: genes were finally pinpointed and 6 of them existed in both two omics levels (**Supplementary Tables 1, 2**)  Click here for additional data file
Genes (9): CEP68, CPEB4, GSDMB, IL6R, PGAP3, PPFIA4, RPL3L, SPATS2L, USP36
